Gene lists read by software from the paper's tables and supplementary files (Rummagene). Names were converted to human gene symbols, whatever the organism studied; row order is not kept.

Genes (9): ADCY1 ADCY2 ADCY3 ADCY4 ADCY5 ADCY6 ADCY7 ADCY8 ADCY9
Column: fonc-12-829212.nxml--Coded_by
Caption: ACs can be divided into four types according to the various regulatory characteristics ( **Table 1**)  Activators or inhibitors for AC subtypes and related diseasesAC1ADCY3ADCY8AC2ADCY4ADCY7AC5ADCY6AC9sAC

Paper: PMC9271773
